Gene lists read by software from the paper's tables and supplementary files (Rummagene). Names were converted to human gene symbols, whatever the organism studied; row order is not kept.

Genes (51): FBLN1 PI16 ICAM1 CACNA2D1 CFP PPARD PRG2 ANXA5 RBP4 IGFBP2 MET PROC CORO1C GOLM1 FLT4 PRDX1 HSPA8 APCS HYOU1 PEBP1 FERMT3 CNDP1 CLU ABI3BP ALDOB MEGF8 ARHGDIB CALD1 SPP2 ALDOA RELN AHSG PDIA6 DPP4 FAH APOC3 PTPRF C9 SAA1 AMBP GP5 GAPDH PLXNB2 CFL1 PAM KRT5 NCAM1 IGLL5 CETP FCN3 KRT10
Column: fnut-11-1408804.nxml-Table_5-Gene

Genes (530): GOLM1 PSMA7 IGLL1 KPRP DMKN BLMH CD226 HSP90AA1 JCHAIN ERAP1 ALDOB CSF1R CFH FBLN1 GPX3 HBB DBH GGH ALAD GP1BA CSTA MAN1A1 PTGDS MTPN C4BPB PPARD B2M SPARCL1 KRT71 MYOC KRT2 FAM3C CPN1 KNG1 NAGLU MAN2A1 CLSTN1 CDH5 TLN1 HBA1 ICOSLG COL6A1 CSF1 C9 IGFBP1 PPIB FABP5 PCOLCE ACTR2 SERPIND1 HEG1 LAMP1 F9 APOC2 SPARC RBP4 ICAM1 F12 FAM20C FGB PGK1 FRMPD1 CD44 EIF5A SERPINB12 DCD LGALS3BP MASP1 ZYX GSS ALB TPI1 MAPRE2 LOC102724971 ORM1 CD163 MB NPC2 CFI CTSD PLXNB1 CALD1 APMAP HSPG2 CHGA IGFBP2 SELENOP SELL CTSA AGT IGFBP4 LTA4H C1orf56 PARVB KRT6A ALPL FAP C4BPA KRT9 TNC ATP5F1B SERPINA3 ARPC5 QSOX1 ITGA2B KIT SVEP1 ARHGDIB ERAP2 PDIA3 CDH6 CP ROBO4 KRT14 TXN PLTP APOC1 LRP1 PI16 CFB SAA4 FERMT3 THBS1 SERPINA10 COL18A1 HPX CTBS KRT78 FCN3 COLEC10 RECK XPNPEP2 VSIG4 PSMA5 OGN KRT10 BCHE HGFAC MST1 C8B IGFBP3 LRG1 YWHAZ CHI3L1 CRISP3 NCAM2 APP H1-2 ICAM3 ITIH2 SOD2 ACTR3 CFD CTSB CPN2 LCN2 ADGRF5 ENO1 MYH9 SAA1 A2M PRKCSH PLXNB2 PGLYRP2 C3 IGLL5 GSR ENG RNASE4 DAG1 KRT1 APOA2 HMGB2 CFP LTF ARHGDIA PON3 MVB12B SLC3A2 IGFALS PTPRS PAM MGP CFHR1 PCDH18 F10 S100A8 PON1 EXTL2 SH3BGRL3 CRTAC1 TGFBI SERPINB1 BLVRB CCL14 ITGB1 FCGR3A C7 H1-0 RNASE1 FSTL1 B3GNT2 ARPC4 LPA GSTP1 FGG CAPZA1 ANXA5 CFHR4 PTPRM AMBP NRP1 PF4 GM2A APCS CACNA2D1 CDH13 PRG2 KRT5 ECM1 CETP CR2 ENPP2 LYZ FETUB C8A RAP1B LBP MSN ADGRG6 F13B APOF PZP VCAM1 TPM1 ANPEP GPI C1RL TTR GSTO1 FCGR3B COL6A2 POSTN SOD3 DSG2 CTTN CRP DSP VASN JAML HRG IL6ST RNASE2 PVR TIE1 RTN4RL2 SERPINC1 CD109 MMRN1 MYL6 MBL2 PTPRF NCAM1 LYVE1 LUM C4B PKM C1QC C2 CLU SPP2 ASGR2 CALR OLFM1 VCP LCN1 VWF PLXDC2 MANBA CPQ APOA1 CLEC3B CST6 SERPINA11 IGFBP6 SEMA4B ABI3BP HP IGF2 APOH TGM3 C1S RNH1 LCP1 C1R GAPDH CFHR5 CAT AOC3 F2 TNXB SERPINA1 PTPRG MMP2 GSN APOB L1CAM S100A7 HYOU1 CDSN DSG1 TALDO1 C5 PGM1 AFM ORM2 WDR1 NID1 HSPA8 SERPINB3 PPIA TFRC AHSP CNTN3 CORO1C CHL1 ACTB CFHR2 PRDX1 APOA4 ARPC1B FGA ACTN4 PPBP APOE HABP2 C1QA NEO1 MET CNTN4 CPB2 COL1A1 GDI2 B4GAT1 LGALSL GNPTG PROCR PFN1 FCGBP RELN PDIA6 SERPINF1 CTSH CASP14 OAF PDIA4 TLN2 FCN2 CAVIN2 SERPINF2 FUCA2 ARF5 ICAM2 PAPLN GP5 FCRL5 IGFBP7 SERPINA7 PTPRJ MAPRE1 CCDC33 ITIH3 PROC CD58 SBSN CLTC PRDX5 HPR PROS1 ST3GAL6 APOD LAMB1 COL6A3 CST3 PDLIM1 MASP2 FABP1 DSC1 VCL SERPINA5 P4HB PRG4 DPP4 ALDOA JUP LDHB APOM IGF2R IL1RAP CNTN1 PROZ FLT4 ART3 GGCT F13A1 LCAT SOD1 MINPP1 ANGPTL3 MCAM TPM4 COMP FAH MDH1 LILRA3 C8G CTSZ THBS4 SERPINA6 C1QB CD84 LAMC1 PLA2G7 KRT77 SERPINA4 SMPDL3A BTD EFEMP1 HLA-B DPEP2 PRDX6 F5 ADIPOQ CORO1A ACTN1 BST1 COLEC11 KRT6B C6 PCSK9 SELENBP1 PEBP4 CDH1 HSP90B1 PLG ALCAM PRDX2 PIP INHBC F11 ADGRL4 FGL1 PEPD F7 CAP1 PRSS3 ENPEP FLNA S100A9 GOT1 PNP CA1 VTN HSPA5 VNN1 TMSB4X TKT LOC102723407 YWHAE NRP2 FGFR1 ITIH4 PM20D1 GC CA2 EGFR A1BG APOL1 C4A CD14 TF MRC1 SHBG AHSG CFL1 PGD CALML5 KLKB1 ANG ADA2 TAGLN2 PCYOX1 APOC3 OIT3 H6PD SNED1 RSU1 RARRES2 ARG1 CD5L PSMA3 IL1R2 CNDP1 LDHA TIMP1 MEGF9 PSMB1 PGAM1 PEBP1 ALDOC ADAMTS13 ACTBL2 SERPING1 MERTK S100A4 ATRN CD93 IGFBP5 TPM3 UMOD FBN1 ITIH1 MEGF8 BPGM VASP AZGP1 GPLD1 FN1 ACE APOC4
Column: Table_1.XLSX-PROTEIN_data-Unnamed_3

Paper: PMC11169660
